Paper: PMC11347771
Gene lists read by software from the paper's tables and supplementary files (Rummagene). Names were converted to human gene symbols, whatever the organism studied; row order is not kept.

Column: kfae070_supplementary_data.docx-6-COSMIC_Gene_ID
Genes (10): GNA13, GNAO1, GNA14, TPH1, PIK3CA, HTR2C, GNA11, GNA12, GNA15, GNAQ
